Paper: PMC11555344
Source: Rummagene, which extracts columns of genes from supplementary tables. Genes are given as human symbols even where the study used another organism, and not in the table's order.

Column: 41416_2024_2870_MOESM1_ESM.pdf-5-Unnamed_0
Genes (179): AACS ABHD11 ABLIM2 ABRAXAS2 ACOX2 ACSM2A ACSS2 ADAM29 ADARB2 ADCY9 ADCYAP1 ADHFE1 ADIG AGTRAP AHSA1 AK5 AKR1B15 ALDH1A2 ALKBH4 ALOX15B ALOXE3 ANGPT1 ANK2 ANKMY1 ANKMY2 ANKRD44 AP2A1 AP3D1 ARFGEF1 ARHGAP17 ARHGAP21 ARHGAP28 ARHGEF18 ARHGEF39 ART4 ASL ASPH ASPSCR1 ASXL2 ATAD2 ATP13A3 ATP2C1 ATP5F1C ATP5MK ATP8B3 AUTS2 AXIN1 AXL BBIP1 BDKRB1 BET1L BFAR BLACAT1 BLCAP BLOC1S6 BOD1L2 BORCS6 BPI BTBD18 BZW2 C11orf24 C19orf25 C2orf66 C8orf34 CACNA1A CACNB1 CACNB4 CACNG2 CADM2 CADPS2 CALML6 CALN1 CAMK2B CAPS2 CASP2 CCDC107 CCDC124 CCDC126 CCDC15 CCDC191 CCDC77 CCDC81 CCDC83 CCL24 CCNYL1 CD36 CDC20 CDC37 CDC45 CDH6 CDK17 CDK18 CDK5RAP1 CDK5RAP3 CENPH CENPX CEP290 CEP68 CEP85 CETN3 CFAP299 CFAP54 CFL1 CGNL1 CHCHD2 CHCHD7 CHD3 CHD6 CHLSN CHRM3 CHRNB1 CHRNB3 CIC CLCN6 CLCNKA CLCNKB CLDN1 CLDND1 CLHC1 CLUL1 CMIP CMSS1 CMTR1 CNBP CNDP2 CNOT3 CNR1 CNTN4 COA1 COG6 COMMD4 COPS5 COX4I1 CPA6 CPD CPEB4 CPED1 CPLANE2 CPNE4 CPSF7 CRB1 CREG2 CROCC CSF2RB CSPP1 CSTPP1 CTNNA2 CTNNBL1 CTNND1 CTSW CUEDC1 CUZD1 CYB5D1 CYP24A1 CYTH4 DAAM1 DACT3 DBX1 DCD DDI2 DDX56 DEFB112 DENND1C DENND2B DEPDC4 DERL1 DESI2 DHX16 DIDO1 DKKL1 DLEU7 DLGAP5 DNAAF1 DNAAF10 DNAH2 DNAJC5B DOT1L DPH3 UQCC4

Column: 41416_2024_2870_MOESM1_ESM.pdf-5-Hotspot_mutation_non-coding
Genes (179): DPM2 DPP10 DPP3 DUOX1 DUOXA1 DUSP10 DUSP28 EDDM3B EFCAB12 EFCC1 EFEMP2 EFNA2 EFTUD2 EGR1 EHD2 EIF1B ELFN1 ELK3 ELK4 ELMO1 ELOVL1 EMC8 EMILIN3 ENOSF1 ERGIC3 ERN1 EXOC8 EYA1 FAM107A FAM110B FAM187A FAM24B FBLIM1 FBXO42 FCAR FDXR FEN1 FEZF1 FGF11 FHAD1 FHL3 FHOD1 FIGNL1 FLNB FLYWCH1 FMNL2 FOSB FOXA3 FOXF1 FSTL5 FTH1 FUBP3 FXYD3 FZD4 GABRB3 GALNT13 GALNT3 GAREM1 GATM GC GGT7 GINS4 GIT2 GLIPR1L2 GLIS1 GLIS2 GLRA3 GLTPD2 GLYCTK GMCL1 GNAI1 GNAI2 GNB1 GP9 GPAM GPATCH1 GRB10 GRIK4 GSE1 GSTCD GTF3C1 GTF3C5 GUCY2D H1-10 H2AC4 H2BC3 H3C3 HDGFL2 HECW2 HINFP HIVEP3 HJURP HLA-G HMCES HMOX2 HNRNPUL1 HOXB6 HOXB7 HOXB8 HRAS HSPB7 HYDIN ICA1 ICAM1 ICE1 ID2 IFI44 IFRD1 IFT122 IFT27 IKZF1 IL5RA ING4 INTS1 INTS12 IQCJ IQGAP1 IQUB IRF8 IRX5 ISCA2 ITPR1 ITPRID1 JSRP1 KATNB1 KATNIP KCNH8 KCNJ12 KCNN1 KCNN2 KCTD13 KCTD17 KDM1B KDM5A KIAA1755 KIAA2013 KIN KLHDC8A KLHL28 L3MBTL1 LARP1 LARS1 LAT LEMD1 LGALSL LGI4 LIG4 LIPC LMNTD2 LMOD2 LMOD3 LMX1A LRFN3 LRRC37B LRRC45 LRRC55 LRRC56 LRRC59 LRWD1 LYSMD4 MAD1L1 MAEA MAN2B1 MAP1B MAP1S MAP2K4 MAP2K6 MAP3K13 MARCHF6 MASTL MATCAP2 MBD4 MCM4 MCMDC2 MDH2 MDM4 MELK MEPCE METTL25

Column: 41416_2024_2870_MOESM1_ESM.pdf-5-Missense_mutation_coding
Genes (179): COXFA4 MFN2 MGAT1 MGAT2 MIB2 MIIP MIOS MKNK1 MOBP MPST MRM2 MRPL4 MRPS31 MRPS33 MSI2 MSR1 MSX2 MTF1 MTFR1 MTHFR MTRF1 MUS81 MYBL1 MYCBP MYDGF MYH9 MYL11 MYLK MYRIP NAA38 NADK NAV2 NCAPG2 NCF4 NCKAP5L NDUFA5 NECAP2 NEDD9 NEIL1 NEK11 NEK7 NF2 NFASC NFATC3 NFE2L1 NFIC NIPSNAP3B NKIRAS1 NKX6-3 NMD3 NMRAL1 NNAT NOL4 NOP53 NPC2 NPPA NPPB NTAQ1 NTN3 NUAK2 NUDT1 NXPH1 OAZ1 OGDH OR2G6 OSBPL11 OSBPL8 OXNAD1 PALLD PAM16 PARN PARP2 PCF11 PCSK4 PDCD11 PDE1A PELI1 PELI3 PERCC1 PES1 PET100 PEX19 PFDN4 PHF13 PHF14 PHTF2 PICALM PKHD1 PLA2G1B PLA2G3 PLAG1 PLBD2 PLCB1 PLCB3 PLCB4 PLCG1 PLCG2 PLEKHA4 PLOD1 PLXND1 PMM1 PNO1 PNPO POFUT2 POLD2 POLR2D POR PPFIBP2 PPM1L PPP1R15A PPP3R1 PRCC PRCP PRDM6 PRIM2 PRKAG1 PRKCZ PROS1 PRPF8 PRSS23 PSMC3 PSMD11 PSMG3 PTAFR PTK2B PTPN1 PTPN11 PUM1 PURB PVALB PXDNL PXK QTRT2 R3HDM1 RAB13 RAB3A RABGAP1 RAC3 RAD9A RALGAPB RALY RASSF7 REEP6 REXO1 RGS4 RGS6 RHOBTB3 RIC8A RIMS3 RNF185 RNF227 RPA3 RPE RPL13A RPL14 RPL15 RPL18A RPL19 RPL32 RPL34 RPL36AL RPL4 RPL6 RPL8 RPRD1B RPS14 RPS18 RPS20 RPS27 RPS27A RPS3A RRP12 RYK SASS6 SBDS SCN1A SCYL2 SLC60A1 SLC75A1

Column: 41416_2024_2870_MOESM1_ESM.pdf-5-Other_mutation_coding
Genes (179): AFG2B SDHAF2 SDHD SELENOH SEMA3C SEMA4D SEMA5B SERPING1 SESN2 SFPQ SGK3 SHBG SHOC2 SIT1 SKOR1 SLC25A17 SLC27A5 SLC2A13 SLC30A1 SLC30A6 SLC35E2B SLC39A13 SLC3A2 SLC43A1 SLC8A3 SLC8B1 SLMAP SMIM13 SMIM20 SMTN SMUG1 SNRPF SNRPN SNTG1 SNX11 SPATA21 SPATA31E1 SPECC1L SPEN SPINT3 SPMIP7 SPNS1 SPPL2B SPRTN SPRY2 SRARP SRL SRRM3 SRSF11 ST3GAL2 STX17 STYXL1 SYMPK SYNGR4 SYNJ1 SZRD1 TAF15 TAF1C TAX1BP1 TBC1D10B TBCK TBL1XR1 TBX20 TCEA2 TCEANC2 TCF20 TCF3 TCN2 TEAD2 TEDC2 TENM4 TERT TFAP2D TG TGM2 THSD7B TIMM10 TIMM8B TIPE1 TLE2 TMCC1 TMCC2 TMED4 TMEM102 TMEM139 TMEM143 TMEM170B TMEM208 TMEM248 TMEM258 TMEM52 TMEM59 TMEM88 TNIP1 TOGARAM1 TOLLIP TOMM40 TOP1 TOR1B TP53 TP63 TPMT TPRG1 TPRG1L TRA2A TRAPPC13 TRIM2 TRIM23 TRIM35 TRIM69 TRIM77 TRMT10C TRMT13 TSKS TSPAN16 TST TTC21B TTC6 TTF2 TTI1 TTN TTYH1 TTYH3 TUBB2A TXLNG TXN2 TYW1 TYW1B UBXN8 UFD1 UGT8 URB1 USP14 UTP11 UVRAG VASN VAV3 VCPIP1 VIPAS39 VMO1 VN1R4 VOPP1 VPS13D VPS52 WDR37 WDR5B WDR72 WRAP53 XAB2 YAE1 YES1 YKT6 YME1L1 YWHAG ZCWPW1 ZFAT ZFP14 ZHX3 ZMIZ2 ZNF280D ZNF324 ZNF366 ZNF439 ZNF440 ZNF441 ZNF444 ZNF491 ZNF517 ZNF595 ZNF704 ZNF717 ZNF722 ZNF727 ZNF774 ZNF784 ZP3 ZPBP ZSWIM6 ZWILCH

Column: 41416_2024_2870_MOESM2_ESM.xlsx-ST_5a-Unnamed_5
Genes (215): AACS ABHD11 ABLIM2 ABRAXAS2 ACSM2A ADIG AKR1B15 ANGPT1 ARHGAP21 ARHGEF18 ART4 ASXL2 ATP13A3 AXIN1 BDKRB1 BOD1L2 C11orf24 CACNA1A CADPS2 CCDC15 CCNYL1 CDC37 CENPH CEP68 CEP85 CETN3 CHCHD2 CHRM3 CHRNB3 CIC CMSS1 CMTR1 CNDP2 CNOT3 COG6 CPD CPEB4 CRB1 CREG2 CSTPP1 DAAM1 DACT3 DCD DENND1C DERL1 DESI2 DHX16 DLGAP5 DPM2 EFNA2 EGR1 ERGIC3 ERN1 FCAR FDXR FLYWCH1 FOSB FTH1 FUBP3 GALNT3 GC GINS4 GIT2 GLIS1 GLYCTK GMCL1 GNAI2 GPATCH1 GRIK4 GTF3C5 HDGFL2 HINFP HIVEP3 HJURP HLA-G HOXB8 HYDIN ICE1 ID2 IFRD1 IL5RA ING4 INTS1 IQGAP1 IQUB IRX5 KATNB1 KCNJ12 KCTD13 LARS1 LMOD3 LRFN3 LRRC37B LRRC59 LYSMD4 MAD1L1 MAEA MAP1S MAP2K4 MAP2K6 MAP3K13 MELK MGAT1 MKNK1 MRPS31 MRPS33 MSI2 MSX2 MTF1 MTRF1 MYCBP MYDGF NCAPG2 NCKAP5L NF2 NFATC3 NFIC NKX6-3 OR2G6 OSBPL11 OSBPL8 PARP2 PCF11 PDE1A PEX19 PKHD1 PLBD2 PLCB3 PMM1 POFUT2 POLR2D PPFIBP2 PPP3R1 PRCC PRIM2 PRKAG1 PRPF8 PSMD11 PTAFR PTPN1 PUM1 RAB3A RABGAP1 RAD9A RALY RGS6 RIMS3 RPE RPL13A RPL14 RPL18A RPL32 RPL34 RPS14 RPS20 RPS3A RRP12 SESN2 SFPQ SIT1 SKOR1 SLC25A17 SLC27A5 SLC2A13 SLC30A1 SLC30A6 SLC3A2 SLC75A1 SLC8B1 SMIM20 SMTN SMUG1 SPECC1L SPINT3 ST3GAL2 SYNJ1 TAF15 TAX1BP1 TCEA2 TCF3 TERT TIPE1 TLE2 TNIP1 TOLLIP TOMM40 TOR1B TPRG1L TRIM77 TRMT10C TSPAN16 TTF2 TTYH3 TUBB2A TXLNG TXN2 TYW1B UBXN8 URB1 UVRAG VAV3 VCPIP1 VN1R4 WDR5B WDR72 YAE1 YWHAG ZFP14 ZNF324 ZNF595 ZNF717 ZNF727 ZNF774 ZNF784 ZSWIM6

Column: 41416_2024_2870_MOESM2_ESM.xlsx-ST_7a-Supplementary_Table_7a_Full_list_of_somatic_eQTL-target_gene_interactions_in_the_melanoma-only_analysis
Genes (290): ACSS2 ADARB2 ADCY9 ADCYAP1 ADHFE1 AFG2B ANGPT1 ANKMY1 AP2A1 AP3D1 ARFGEF1 ARHGAP17 ARHGAP21 ARHGAP28 ARHGEF18 ASPSCR1 ASXL2 ATP13A3 ATP2C1 ATP8B3 AUTS2 AXL BLCAP BPI BTBD18 C19orf25 CADM2 CADPS2 CAPS2 CCDC126 CCDC77 CCDC81 CDC20 CDC37 CDH6 CDK5RAP1 CENPH CEP290 CEP68 CETN3 CHCHD7 CHLSN CLCNKA CLCNKB CLDN1 CLUL1 CNOT3 COMMD4 COPS5 COX4I1 CPEB4 CPSF7 CRB1 CROCC CSF2RB CSPP1 CTNNA2 CTNNBL1 CTNND1 CYTH4 DAAM1 DDI2 DEPDC4 DERL1 DHX16 DIDO1 DLGAP5 DNAJC5B DOT1L DPH3 DPM2 DPP3 DUOX1 DUOXA1 DUSP28 EFTUD2 EGR1 EHD2 ELFN1 ELOVL1 ENOSF1 ERGIC3 ERN1 EXOC8 EYA1 FAM110B FBLIM1 FBXO42 FDXR FHAD1 FHL3 FHOD1 FLYWCH1 FOSB FOXF1 FTH1 FUBP3 FZD4 GATM GGT7 GIT2 GLIPR1L2 GLIS2 GLYCTK GMCL1 GNB1 GSTCD GTF3C5 HINFP HJURP HMOX2 HNRNPUL1 HSPB7 ID2 IFT27 ING4 INTS1 INTS12 IQGAP1 IRF8 ISCA2 JSRP1 KATNB1 KCNH8 KCTD17 KDM1B KDM5A KIAA1755 KIN LARP1 LRRC45 LRRC55 LYSMD4 MAD1L1 MAP1S MASTL MDH2 MGAT2 MIB2 MKNK1 MPST MRPS31 MRPS33 MSR1 MSX2 MTFR1 MTRF1 MYBL1 MYCBP MYH9 NADK NAV2 NCAPG2 NCF4 NCKAP5L NECAP2 NEIL1 NEK11 NFATC3 NFIC NIPSNAP3B NMD3 NMRAL1 NNAT NPC2 NTN3 NUDT1 OAZ1 OSBPL11 OXNAD1 PCSK4 PDCD11 PELI1 PELI3 PES1 PFDN4 PICALM PKHD1 PLAG1 PLCB3 PMM1 POFUT2 POLR2D POR PPM1L PPP3R1 PRCP PRKAG1 PRKCZ PRPF8 PRSS23 PSMC3 PSMD11 PSMG3 PTK2B PTPN1 R3HDM1 RAB13 RAB3A RAC3 RAD9A RALGAPB RALY REEP6 REXO1 RGS4 RHOBTB3 RNF185 RPE RPL13A RPL18A RPL34 RPL36AL RPRD1B RPS18 RPS20 RPS27 SASS6 SBDS SCYL2 SDHAF2 SDHD SERPING1 SESN2 SFPQ SGK3 SLC25A17 SLC2A13 SLC30A6 SLC39A13 SLC43A1 SLC75A1 SMUG1 SPEN SPPL2B SRL SRRM3 STX17 STYXL1 SYNJ1 TAX1BP1 TBC1D10B TBCK TCF20 TCF3 TCN2 TERT TG TGM2 THSD7B TIMM10 TIMM8B TLE2 TMEM208 TMEM52 TMEM59 TOLLIP TOR1B TP63 TPMT TPRG1 TPRG1L TRA2A TRIM35 TRIM69 TST TTYH3 TUBB2A TXN2 TYW1 TYW1B UBXN8 UQCC4 URB1 USP14 VASN VCPIP1 VMO1 VPS52 WDR37 WDR5B WDR72 YES1 YME1L1 YWHAG ZFAT ZFP14 ZNF704 ZP3 ZSWIM6

Column: 41416_2024_2870_MOESM2_ESM.xlsx-ST_7b-Supplementary_Table_7b_Full_list_of_somatic_eQTL-target_gene_interactions_in_the_extended_analysis
Genes (297): ACSS2 ADARB2 ADCY9 ADCYAP1 ADHFE1 AFG2B ANGPT1 ANKMY1 AP2A1 AP3D1 ARFGEF1 ARHGAP17 ARHGAP21 ARHGAP28 ARHGEF18 ASPSCR1 ASXL2 ATP13A3 ATP2C1 ATP8B3 AUTS2 AXL BLCAP BTBD18 C19orf25 C8orf34 CADM2 CADPS2 CAPS2 CCDC126 CCDC77 CCDC81 CDC20 CDC37 CDH6 CDK5RAP1 CENPH CEP290 CEP68 CETN3 CHCHD7 CHLSN CLCNKA CLCNKB CLDN1 CLUL1 CNOT3 COMMD4 COPS5 COX4I1 CPA6 CPEB4 CPNE4 CPSF7 CRB1 CROCC CSF2RB CSPP1 CTNNA2 CTNNBL1 CTNND1 CYP24A1 CYTH4 DAAM1 DDI2 DEPDC4 DERL1 DHX16 DIDO1 DLGAP5 DNAJC5B DOT1L DPH3 DPM2 DPP3 DUOX1 DUOXA1 DUSP28 EFTUD2 EGR1 EHD2 ELFN1 ELOVL1 ENOSF1 ERGIC3 ERN1 EXOC8 EYA1 FAM110B FBLIM1 FBXO42 FDXR FHAD1 FHL3 FHOD1 FLYWCH1 FOSB FOXF1 FTH1 FUBP3 FZD4 GATM GGT7 GIT2 GLIPR1L2 GLIS2 GLYCTK GMCL1 GNB1 GSTCD GTF3C5 HINFP HJURP HMOX2 HNRNPUL1 HSPB7 ID2 IFT27 ING4 INTS1 INTS12 IQGAP1 IRF8 ISCA2 JSRP1 KATNB1 KCNH8 KCTD17 KDM1B KDM5A KIAA1755 KIN LARP1 LRRC45 LRRC55 LYSMD4 MAD1L1 MAP1S MASTL MDH2 MGAT2 MIB2 MKNK1 MPST MRPS31 MRPS33 MSR1 MSX2 MTFR1 MTRF1 MYBL1 MYCBP MYH9 NADK NAV2 NCAPG2 NCF4 NCKAP5L NECAP2 NEIL1 NEK11 NFATC3 NFIC NIPSNAP3B NMD3 NMRAL1 NNAT NPC2 NTN3 NUDT1 OAZ1 OSBPL11 OXNAD1 PCSK4 PDCD11 PELI1 PELI3 PES1 PFDN4 PICALM PKHD1 PLA2G3 PLAG1 PLCB3 PMM1 POFUT2 POLR2D POR PPM1L PPP3R1 PRCP PRKAG1 PRKCZ PRPF8 PRSS23 PSMC3 PSMD11 PSMG3 PTK2B PTPN1 PVALB R3HDM1 RAB13 RAB3A RAC3 RAD9A RALGAPB RALY REEP6 REXO1 RGS4 RHOBTB3 RNF185 RPE RPL13A RPL18A RPL34 RPL36AL RPRD1B RPS18 RPS20 RPS27 SASS6 SBDS SCYL2 SDHAF2 SDHD SERPING1 SESN2 SFPQ SGK3 SLC25A17 SLC2A13 SLC30A6 SLC39A13 SLC43A1 SLC75A1 SLC8A3 SMUG1 SPEN SPPL2B SRL SRRM3 STX17 STYXL1 SYNJ1 TAX1BP1 TBC1D10B TBCK TCF20 TCF3 TCN2 TERT TG TGM2 THSD7B TIMM10 TIMM8B TLE2 TMEM208 TMEM52 TMEM59 TOLLIP TOR1B TP63 TPMT TPRG1 TPRG1L TRA2A TRIM35 TRIM69 TST TTYH3 TUBB2A TXN2 TYW1 TYW1B UBXN8 UQCC4 URB1 USP14 VASN VCPIP1 VMO1 VPS52 WDR37 WDR5B WDR72 YES1 YME1L1 YWHAG ZFAT ZFP14 ZNF704 ZNF727 ZP3 ZSWIM6

Column: 41416_2024_2870_MOESM2_ESM.xlsx-ST_8-Unnamed_2
Genes (8): ADCY9 CLDN1 FDXR GLYCTK HSPB7 SERPING1 SPPL2B TERT

Column: 41416_2024_2870_MOESM2_ESM.xlsx-ST_8-Unnamed_5
Genes (21): CTCF CTCFL EGR1 EGR2 ELF1 ELK1 ELK4 ETS1 ETV1 GABPA HSF1 IRF7 IRF9 KLF5 MAZ PRDM1 RELA REST SP1 SPI1 TBXT
